Gene lists read by software from the paper's tables and supplementary files (Rummagene). Names were converted to human gene symbols, whatever the organism studied; row order is not kept.

Genes (312): ABCB1, ABCG2, ACE, ACKR1, ADAM10, ADAM8, ADGRE2, ALCAM, ALK, ANPEP, ART1, ART4, ATP1B3, B3GAT1, BCAM, BMPR1A, BMPR1B, BSG, BST1, BST2, BTLA, C5AR1, CCR1, CCR2, CCR3, CCR4, CCR5, CCR6, CCR7, CCR8, CCR9, CD101, CD109, CD14, CD151, CD160, CD163, CD164, CD177, CD180, CD19, CD2, CD200, CD207, CD209, CD22, CD226, CD24, CD244, CD247, CD248, CD27, CD274, CD276, CD28, CD300C, CD302, CD320, CD33, CD34, CD36, CD37, CD38, CD4, CD40, CD40LG, CD44, CD46, CD47, CD48, CD5, CD52, CD53, CD55, CD58, CD59, CD6, CD63, CD68, CD69, CD7, CD70, CD72, CD74, CD80, CD81, CD82, CD83, CD84, CD86, CD8A, CD9, CD93, CD96, CD99, CDCP1, CDH1, CDH2, CDH5, CEACAM5, CEACAM6, CEACAM8, CLEC10A, CLEC12A, CLEC4A, CLEC4C, CLEC4D, CLEC4M, CLEC7A, CLEC9A, CR1, CR2, CRTAM, CSF1R, CSF2RA, CSF2RB, CSF3R, CTLA4, CXCR1, CXCR3, CXCR4, CXCR5, CXCR6, DPP4, ENPEP, ENPP3, ENTPD1, ERBB2, EVI2B, F11R, F3, FAS, FASLG, FCAMR, FCAR, FCER2, FCGR1A, FCGR3B, FCRL1, FCRL2, FCRL3, FCRL4, FCRL5, FGFR1, FGFR2, FGFR3, FGFR4, FLT3, FUT3, FUT4, FZD10, FZD4, FZD9, GGT1, GYPB, GYPC, HAVCR1, HAVCR2, HMMR, ICAM1, ICAM2, ICAM3, ICAM4, ICOS, ICOSLG, IFITM1, IFNGR1, IGF1R, IGF2R, IGLL1, IGSF8, IL10RA, IL12RB1, IL15RA, IL17RA, IL18RAP, IL1R2, IL21R, IL2RB, IL2RG, IL3RA, IL4R, IL5RA, IL6R, IL6ST, IL7R, IL9R, INSR, ITGA1, ITGA2B, ITGA5, ITGA6, ITGAE, ITGAV, ITGB1, ITGB2, ITGB3, ITGB4, JAG1, JAM2, KDR, KEL, KIR2DS1, KIT, KLRB1, KLRD1, KLRK1, L1CAM, LAG3, LAIR1, LAIR2, LAMP1, LAMP2, LAMP3, LEPR, LIFR, LILRA5, LRP1, LY9, MCAM, MELTF, MME, MPL, MRC1, MRC2, MSR1, MST1R, MUC1, NCAM1, NCR1, NCR2, NCR3, NECTIN1, NECTIN2, NECTIN3, NGFR, NRP1, NT5E, PDCD1, PDCD1LG2, PECAM1, PI16, PLAUR, PLXNC1, PRNP, PROM1, PSG1, PTGDR2, PTGFRN, PTPRC, PTPRJ, PVR, RHAG, RHD, S1PR1, SDC1, SDC2, SELL, SELP, SELPLG, SEMA4D, SEMA7A, SIGLEC1, SIGLEC5, SIGLEC6, SIGLEC7, SIGLEC9, SLAMF1, SLAMF6, SLAMF7, SLAMF8, SLC44A1, SLC4A1, SPN, TFRC, THBD, THY1, TLR1, TLR10, TLR2, TLR3, TLR4, TLR6, TLR8, TLR9, TNFRSF10A, TNFRSF10B, TNFRSF10C, TNFRSF10D, TNFRSF11A, TNFRSF12A, TNFRSF13B, TNFRSF13C, TNFRSF14, TNFRSF17, TNFRSF18, TNFRSF1B, TNFRSF21, TNFRSF4, TNFRSF8, TNFRSF9, TNFSF10, TNFSF11, TNFSF13, TNFSF13B, TNFSF14, TNFSF4, TNFSF8, TREM1, TSPAN7, VCAM1, VPREB1
Column: 978-3-662-56004-4_Chapter_17.nxml--CD-Antigen
Caption: CD1a, b, c, dCD2CD3CD4CD5CD6CD7CD8CD9CD10CD11aCD11bCD11cCD11dCDw12CD13CD14CD15CD15sCD15uCD16aCD16bCD17CD18CD19CD20CD21CD22CD23CD24CD25CD26CD27CD28CD29CD30CD31CD32CD33CD34CD35CD36CD37CD38CD39CD40CD41CD42a, b, c, dCD43CD44CD45CD45ROCD45RACD45RBCD46CD47CD48CD49aCD49bCD49cCD49dCD49eCD49fCD50CD51CD52CD53CD54CD55CD56CD57CD58CD59CD60aCD60bCD60cCD61CD62 ECD62LCD62PCD63CD64CD65CD66 aCD66bCD66cCD66dCD66eCD66fCD68CD69CD70CD71CD72CD73CD74CD75CD75sCD77CD79 α,βCD80CD81CD82CD83CD84CD85CD86CD87CD88CD89CD90CD91CD92CD93CD94CD95CD96CD97CD98CD99CD100CD101CD102CD103CD104CD105CD106CD107aCD107bCD108CD109CD110CD111CD112CD113CD114CD115CD116CD117CD118CD119CD120 aCD120bCD121 aCD121bCD122CD123CD124CD125CD126CD127CD128 a, bCD129CD130CD131CD132CD133CD134CD135CD136CD137CD138CD139CD140 a, bCD141CD142CD143CD144CD145CD146CD147CD148CD150CD151CD152CD153CD154CD155CD156aCD156bCD156cCD157CD158CD158aCD158bCD159aCD160CD161CD162CD162RCD163CD164CD165CD166CD167 aCD168CD169CD170CD171CD172aCD173CD174CD175CD175sCD176CD177CD178CD179aCD179bCD180CD181CD182CD183CD184CD185CD186CD191CD192CD193CD194CD195CD196CD197CDw198CDw199CD200CD201CD202bCD203cCD204CD205CD206CD207CD208CD209CD210CD212CD213 a1CD213a2CD215CD217CD218 aCD218bCD220CD221CD222CD223CD224CD225CD226CD227CD228CD229CD230CD231CD232CD233CD234CD235 aCD235bCD236CD236RCD238CD239CD240 CECD240DCD241CD242CD243CD244CD245CD246CD247CD248CD249CD252CD253CD254CD256CD257CD258CD261CD262CD263CD264CD265CD266CD267CD268CD269CD270CD271CD272CD273CD274CD275CD276CD277CD278CD279CD280CD281CD282CD283CD284CD286CD288CD289CD290CD292CDw293CD294CD295CD296CD297CD298CD299CD300 ACD300CCD301CD302CD303CD304CD305CD306CD307aCD307bCD307cCD307dCD307eCD309CD312CD314CD315CD316CD317CD318CD319CD320CD321CD322CD324CD325CD326CD327CD328CD329CD331CD332CD333CD334CD335CD336CD337CD338CD339CD340CD344CD349CD350CD351CD352CD353CD354CD355CD357CD358CD360CD361CD362CD363CD364CD365CD366CD367CD368CD369CD370CD371

Paper: PMC7844873
